Paper: PMC7658657
Source: Rummagene, which extracts columns of genes from supplementary tables. Genes are given as human symbols even where the study used another organism, and not in the table's order.

Column: mmc5.txt--g
Caption: Supplementary Table S4
Genes (77): ABCB1 ADAMDEC1 ANLN APOC1 ARID1A ASF1B ASPM ATM ATR AURKA BRCA1 BRCA2 BUB1 CCNA2 CCNE1 CDC25C CDC45 CDC6 CDCA3 CDK1 CDT1 CENPE COL1A1 CST4 CYP27B1 DLGAP5 DMP1 E2F1 ECT2 EGFR ERBB2 ERCC6L EXO1 FBXW7 GINS1 GINS2 GTSE1 HDAC9 HOXC11 HRG KDR KIF14 KIF2C KIF4A KIT KRAS MAD2L1 MAP2 MET MTOR MYBL2 NCAPG NEK2 NLRP2 PDGFRA PDGFRB PI3 PIF1 PKMYT1 PLK1 PML POLE POU4F1 PRKCB PRKCG PRKDC PTEN RAD51 RB1 ROS1 RUMY2 SULT4A1 TOP2A TP53 TROAP XRCC2 ZNF695

Column: mmc6.txt--g
Caption: Supplementary Table S5
Genes (16): ARID1A ATM AURKA CCNE1 CDC25C CDK1 CDT1 E2F1 EGFR FBXW7 PIF1 PRKDC RAD51 TP53 TROAP XRCC2
